Paper: PMC5325356
Source: Rummagene, which extracts columns of genes from supplementary tables. Genes are given as human symbols even where the study used another organism, and not in the table's order.

Column: oncotarget-07-63189.nxml--Gene_symbol
Caption: Table **2**  List of the siRNAs used in this studyTK1CSNK2BVIMYWHABHSP90AB1-
Genes (5): TK1, CSNK2B, VIM, YWHAB, HSP90AB1
